Source: Rummagene, which extracts columns of genes from supplementary tables. Genes are given as human symbols even where the study used another organism, and not in the table's order.

Genes (10): ABCB11, ABCB4, MVP, ABCG2, ABCC3, TAP1, ABCC10, ABCC2, ABCC1, ABCC5
Column: 41598_2024_Article_55138.nxml-Table_4-Unnamed_0

Genes (7): ISX, RUNX1T1, IL20RB, BTG3, LEF1, LAMA4, EFHC1
Column: 41598_2024_55138_MOESM1_ESM.pdf-10-Unnamed_0

Genes (5): EXTL2, ACOT8, BTG3, APBB2, ZBTB7C
Column: 41598_2024_55138_MOESM1_ESM.pdf-10-end

Genes (6): ISX, ACOT8, EXTL2, IL20RB, GRPEL1, APBB2
Column: 41598_2024_55138_MOESM1_ESM.pdf-11-Unnamed_0

Genes (5): LAMA4, ZBTB7C, LEF1, SZRD1, BTG3
Column: 41598_2024_55138_MOESM1_ESM.pdf-12-APBB2

Paper: PMC10915165
